Paper: PMC9283133
Source: Rummagene, which extracts columns of genes from supplementary tables. Genes are given as human symbols even where the study used another organism, and not in the table's order.

Column: 18_2022_4439_MOESM1_ESM.docx-0-Enzyme_gene_symbol_a
Caption: Supplementary file1 (DOCX 2898 KB)
Genes (5): TAT, GOT1, BCAT1, GPT, PSAT1
